Paper: PMC2438367
Source: Rummagene, which extracts columns of genes from supplementary tables. Genes are given as human symbols even where the study used another organism, and not in the table's order.

Column: 1471-2407-8-168.nxml--Gene
Caption: hypoxia and angiogenesis (HIF1α regulated angiogenic factors and HIF1α regulated invasion) (Table 4 and **5**)  Genes included in the pathways and functional gene sets that are differentially expressed between metastasized and non-metastasized HNSCCSHC1GRB2SOS1HRASRAF1MAP2K1MAP2K2MAPK3MAPK1FOSMMP1MMP3MMP7MMP9MMP10MMP13
Genes (26): ADAM12 COL4A1 COL5A1 COL5A3 CSTA CYB5R3 DMKN EPPK1 FADS1 FAP FBXL19 FN1 IVL LAMA4 LAMB1 LLGL2 MSC NTHL1 PALM2AKAP2 PELO PLAU PPL SCRG1 SOX4 TNFAIP3 TTYH1

Column: 1471-2407-8-168.nxml--HIF1A_regulated_angiogenesis
Genes (20): ANGPT2 CCL2 CCN2 COL5A1 CXCL12 CXCL8 ENG FGF2 HGF HIF1A IGFBP1 MMP13 MMP14 MMP2 P4HA1 PDGFB PGF PLAUR TEK VEGFA

Column: 1471-2407-8-168.nxml--HIF1A_regulated_invasion
Genes (11): CCN2 COL5A1 CXCL12 HIF1A ITGB2 MET MMP13 MMP14 MMP2 P4HA1 PLAUR

Column: 1471-2407-8-168.nxml--MMPs_in_HNSCC
Genes (8): MMP1 MMP10 MMP11 MMP14 MMP2 MMP3 MMP7 MMP9

Column: 1471-2407-8-168.nxml--MAPK_1_3_regulated_invasion
Genes (35): ATF4 CD44 ELK1 ELK4 FOS GRB2 HRAS MAP2K1 MAP2K2 MAPK1 MAPK3 MKNK1 MKNK2 MMP1 MMP10 MMP13 MMP3 MMP7 MMP9 MYC NF1 PRKCA RAF1 RAPGEF2 RASA1 RASA2 RASGRF1 RASGRP1 RPS6KA1 RPS6KA5 SHC1 SOS1 SRF STAT3 TERT

Column: 1471-2407-8-168.nxml--JNK_MAPK_regulated_MMPs
Genes (25): ATF2 CD44 CDC42 ELK1 HRAS JUN JUND MAP2K4 MAP2K7 MAP3K1 MAP3K12 MAP3K4 MAPK10 MAPK8 MAPK9 MMP1 MMP10 MMP13 MMP3 MMP7 MMP9 PAK1 PAK2 RAC1 SP1

Column: 1471-2407-8-168.nxml--MAPK_1_3_regulated_MMPs
Genes (16): FOS GRB2 HRAS MAP2K1 MAP2K2 MAPK1 MAPK3 MMP1 MMP10 MMP13 MMP3 MMP7 MMP9 RAF1 SHC1 SOS1
